Source: Rummagene, which extracts columns of genes from supplementary tables. Genes are given as human symbols even where the study used another organism, and not in the table's order.

Genes (1365): A4GALT, AARS1, ABCA4, ABCC8, ABHD2, ABHD4, ABHD6, ABI3BP, ABLIM3, ACADVL, ACAT2, ACER3, ACLY, ACO2, ACSL1, ACTA2, ACTB, ACTG1, ACTG2, ACTR2, ACTRT3, ADAMTS4, ADAMTS7, ADAMTSL4, ADAP1, ADD1, ADGRB3, ADIPOR2, ADORA2B, ADORA3, AGAP1, AGPAT5, AHCY, AHNAK, AIF1L, AJUBA, AKR1B1, AKR1C3, ALDH1L2, ALDH2, ALDH3A2, ALDH6A1, ALDOC, ALPK2, AMY2A, ANGPTL5, ANK2, ANKH, ANKRD46, ANLN, ANP32B, ANPEP, ANTXR2, ANXA1, ANXA5, AOX1, AP4E1, APCDD1, APLP1, APMAP, APOD, APP, ARCN1, ARHGAP10, ARHGAP20, ARHGAP21, ARHGAP28, ARHGAP33, ARHGAP5, ARHGEF10L, ARHGEF4, ARID4B, ARID5B, ARL16, ARL2, ARL3, ARL6IP4, ARL6IP5, ARNT2, ARSJ, ASCL1, ASPA, ASPM, ASRGL1, ATF3, ATF4, ATL1, ATOX1, ATP1A1, ATP1B1, ATP1B2, ATP5IF1, ATP5MC2, ATP5ME, ATP5MG, ATP5MJ, ATP5PB, ATP5PO, ATP6AP2, ATP6V0B, ATP6V0C, ATP6V0D1, ATP6V1E1, ATP6V1G1, ATP6V1G2, ATP8B4, ATPAF1, AURKB, B2M, B4GALT5, BAALC, BACE1, BAIAP2L1, BAMBI, BAZ2B, BBS2, BBX, BCAS1, BCHE, BCL2L2, BCL3, BEX2, BEX3, BEX4, BGN, BHLHE41, BIN1, BIRC5, BLOC1S1, BMERB1, BNC2, BNIP3, BRINP2, BRSK1, BTBD3, BUB1, C18orf54, C19orf33, C1QTNF5, C1orf122, CA10, CA11, CA12, CA14, CA2, CA5B, CACNA1H, CALD1, CALM2, CALY, CAMK2N1, CAMTA1, CANX, CAP1, CAPN2, CAPZB, CARD10, CASC3, CASP1, CAVIN2, CBLB, CBLN2, CBR1, CBX1, CBX6, CCDC3, CCN1, CCN2, CCNB2, CCND2, CCNI, CCP110, CCSER2, CCT7, CD24, CD248, CD4, CD47, CD59, CD63, CD74, CD9, CDA, CDC16, CDC20, CDC42BPB, CDC45, CDCA2, CDCA5, CDCA7, CDCA8, CDH19, CDH2, CDK18, CDK5RAP3, CEBPB, CELSR2, CENPA, CENPW, CEP19, CEP192, CEP55, CFDP1, CFH, CFL1, CFL2, CHCHD2, CHEK2, CHGA, CHMP4A, CHMP5, CHN1, CHST3, CHST6, CIAO2B, CIC, CIPC, CIRBP, CITED1, CITED2, CITED4, CKB, CKS2, CLCA4, CLDN12, CLDND1, CLEC3B, CLIP2, CLMP, CLOCK, CLTA, CLU, CMTM5, CNDP1, CNDP2, CNIH2, CNN3, CNP, CNTN2, COBL, COL12A1, COL13A1, COL18A1, COL1A1, COL1A2, COL3A1, COL4A1, COL4A2, COL5A1, COL5A2, COL6A1, COL6A2, COL6A3, COL7A1, COL9A2, COLGALT2, COPA, COX20, COX4I1, COX6A1, COX6B1, COX6C, COX7A2, COX7B, COX7C, COX8A, COXFA4, CPA3, CPZ, CREG1, CRMP1, CRY2, CRYAB, CRYL1, CSAG1, CSNK1A1, CSPG5, CSRP1, CST1, CST2, CST3, CTNNA1, CTNNA2, CTNND2, CTSB, CTSH, CTSK, CTTN, CXADR, CXCL6, CYB5R2, CYB5R3, CYC1, CYCS, CYP27A1, CYP2J2, CYTH1, DAAM2, DAB2, DAD1, DAZAP2, DBI, DCTN1, DCTN2, DCTN6, DDAH2, DDIT4L, DDR1, DDX5, DENR, DHRS7, DLL1, DMRT2, DNAJB6, DNAJC15, DNER, DNM2, DNM3, DOCK1, DOCK10, DOCK3, DPYSL2, DPYSL3, DRAP1, DSC2, DSTN, DTNA, DTX3, DUSP5, DUSP8, DYNC1I1, DYNC1LI2, DYNLL1, DYNLT1, E2F7, EBI3, ECE2, ECH1, EDNRA, EEF1A1, EEF1A2, EEF1D, EEF1G, EEF2, EEIG1, EFCAB14, EFHD1, EFNA1, EFS, EGFR, EHBP1, EHD2, EIF1, EIF2S2, EIF4A1, EIF4A2, ELAPOR2, ELAVL3, ELOB, ELOVL1, EMC7, EMILIN2, ENG, ENO1, ENO2, ENPP1, ENPP2, ENPP4, EPB41L1, EPB41L3, EPHB4, EPS15, EPSTI1, ERBIN, ERH, EVC, EVI2A, EVL, F2R, F3, FA2H, FAAH, FABP4, FABP5, FABP7, FAIM2, FAM13C, FAM217B, FANCD2, FAU, FBXL16, FBXO32, FCHO2, FCHSD2, FDFT1, FEZ1, FEZ2, FHIP2A, FHL1, FHL2, FHOD1, FKBP11, FKBP3, FMO3, FN1, FN3KRP, FNBP1, FOLH1, FOS, FOXC1, FOXC2, FOXD1, FOXD2, FOXF2, FRAS1, FSCN1, FST, FSTL1, FTH1, FTL, FUS, FUT8, FXYD6, FXYD7, FYB2, FYN, FZD2, FZD6, GAB2, GABARAP, GABARAPL1, GABARAPL2, GABBR1, GABRA5, GADD45G, GAL3ST1, GALNT15, GALNT18, GAP43, GAPDH, GARNL3, GATM, GBE1, GCA, GCSH, GFAP, GFOD1, GGT1, GIT1, GJB1, GK2, GLG1, GLIPR1, GLT8D2, GLUD1, GLUL, GM2A, GMDS, GMFB, GNAI1, GNAI2, GNAO1, GNAS, GNAZ, GNB1, GNG3, GNG7, GNPTG, GOLGA8A, GPI, GPM6A, GPM6B, GPR37, GPR37L1, GPR62, GPRC5A, GPRC5B, GPSM2, GPT2, GRIA2, GRM3, GSN, GSTA4, GSTO1, GSTP1, GTF2A2, GTF2B, GTF2H5, GUK1, H2AX, H2AZ1, H2BC21, H3-3B, H4C3, HABP4, HACD4, HADHB, HAMP, HAPLN2, HCFC1R1, HDDC2, HDHD2, HELZ2, HES5, HES6, HID1, HIGD1A, HIP1, HK2, HLA-A, HLA-DMB, HLA-DPA1, HLA-DRA, HLA-DRB4, HMGB1, HMGN2, HMMR, HNRNPA2B1, HNRNPC, HNRNPH3, HNRNPK, HNRNPR, HOXD1, HPS6, HSBP1, HSD17B10, HSD17B12, HSD17B4, HSPA12A, HSPA1A, HSPA2, HSPA8, HSPB1, HSPE1, HTR2B, HTRA1, ID1, ID2, IDH3A, IFIT2, IFITM1, IGFBP1, IGFBP2, IGFBP4, IGFBP6, IL15, IL17D, IMP3, INPP1, IPO13, IRAK3, IRF1, IRF2BPL, IRS1, ISLR, ISYNA1, ITGA11, ITGA6, ITGA8, ITGAE, ITGB1BP1, ITM2A, ITM2B, ITM2C, ITPK1, ITPKB, JAM3, JUND, KAT6A, KBTBD11, KCNAB1, KCNJ10, KCNK10, KCNK12, KCNMB1, KCNMB4, KCNQ2, KCNT1, KDELR3, KDSR, KIAA0408, KIAA0513, KIAA1217, KIDINS220, KIF13B, KIF1A, KIF1B, KIF20A, KIF21A, KIF5C, KIF7, KIFC1, KITLG, KLF13, KLF2, KLHL2, KLHL3, KLK6, KRT23, KTN1, KYNU, LACTB2, LAMA5, LAMB1, LAMB3, LAMC1, LAMP2, LANCL1, LAP3, LARGE1, LARP6, LEPR, LGI3, LHPP, LHX2, LIPA, LITAF, LMBRD1, LMO4, LMTK1, LOX, LOXL4, LRATD2, LRP4, LRPAP1, LRRC17, LRRC4C, LRRC8D, LRRFIP2, LSAMP, LTAP1, LUC7L3, LUM, LUZP1, MAG, MAGEA12, MAL, MAMDC2, MAN1A1, MAN2A1, MAN2A2, MAP1A, MAP1LC3B, MAP2K1, MAP3K7CL, MAP4, MAP6D1, MAP7, MAPK8IP1, MAPRE2, MARCKSL1, MAST3, MBNL1, MBP, MCM7, MDH1, MEIS1, MELK, METAP2, METRN, MFAP4, MGARP, MIF, MLLT11, MLPH, MOBP, MOG, MORF4L1, MORF4L2, MPC1, MPDZ, MPP2, MPP4, MRFAP1, MRFAP1L1, MRGPRF, MRPL33, MRTFB, MSC, MSMO1, MSRB3, MT1F, MT1G, MT1X, MT3, MTCH1, MTDH, MTMR4, MTSS1, MUSK, MXRA5, MYC, MYH9, MYL6, MYL9, MYLK, MYO10, MYO1B, MYOF, MYOT, MYRF, N4BP2L2, NAALADL1, NAP1L1, NARS1, NBL1, NCALD, NCAM2, NCOA1, NCS1, NDFIP1, NDP, NDRG1, NDRG2, NDRG4, NDUFA1, NDUFA13, NDUFA7, NDUFAB1, NDUFB1, NDUFB2, NDUFB4, NDUFB8, NDUFC1, NDUFS7, NECAB1, NEMF, NENF, NFE2L2, NFIA, NFIB, NFIL3, NFKB2, NFKBIA, NGRN, NID2, NINJ1, NINJ2, NISCH, NKD2, NKX2-2, NKX6-2, NLGN1, NLGN3, NOCT, NOMO1, NOMO3, NOTCH3, NPAS2, NPAS3, NPC1, NPC2, NR2F1, NRBP2, NRCAM, NRP1, NTN4, NUAK1, NUCKS1, NUDCD2, NUDT10, NUTF2, NXPE3, OAS2, OAT, OAZ1, OCIAD1, OGA, OLFML1, OLFML2A, OLIG1, OLIG2, OMG, OR8S1, OSBPL1A, OSR1, OXTR, P2RX7, P3H3, P3H4, PABPC1, PAFAH1B1, PAG1, PAIP2, PALLD, PAM, PAPPA, PAPSS2, PAQR4, PAQR8, PARK7, PARP1, PAWR, PAX8, PBK, PCDH10, PCDH17, PCDH18, PCDH9, PCLAF, PCOLCE, PCSK1N, PDE4D, PDE7B, PDGFA, PDGFRL, PDLIM1, PDXK, PEA15, PEAR1, PER3, PEX5L, PFDN2, PFKFB4, PFN1, PGAM1, PGBD5, PGF, PGRMC1, PHACTR2, PHGDH, PHLDA1, PHLDA2, PHLDB1, PHLDB2, PHYHIPL, PIEZO2, PIK3C2B, PIK3CD, PIK3R1, PIMREG, PINK1, PIP4K2A, PITHD1, PJA2, PKIA, PKP4, PLA2G4C, PLA2R1, PLAAT3, PLAU, PLCH2, PLEK, PLEK2, PLEKHA1, PLEKHB1, PLEKHH1, PLK4, PLLP, PLP1, PLPP1, PLPP2, PLPP3, PLPPR4, PLS3, PLXNB1, PLXNB3, PMAIP1, PMP2, PMP22, PNN, POC1A, POC1B, POGK, POGLUT3, POLQ, POLR2I, PON2, POU3F2, PPIA, PPP1CB, PPP1CC, PPP1R14A, PPP1R16B, PPT1, PRC1, PRDX1, PRDX5, PREX1, PRIM2, PRKAG2, PRKCZ, PRNP, PRODH, PROX1, PRPSAP2, PRRX1, PRSS23, PRUNE2, PSAP, PSAT1, PSD2, PSENEN, PSMB1, PSMB4, PSMC6, PSMD14, PSRC1, PSTPIP2, PTBP2, PTGDS, PTGER2, PTGER4, PTGES, PTGES3, PTGS1, PTK2, PTN, PTP4A1, PTPN11, PTPN13, PTPN23, PTPRD, PTPRF, PTPRZ1, PTS, PTTG1, PTTG1IP, PURA, PXDN, PXK, QDPR, QRFPR, RAB11FIP4, RAB11FIP5, RAB13, RAB31, RAB33A, RAB40B, RAB4B, RABGAP1, RAC1, RACK1, RAMP1, RASGRP3, RASSF2, RBBP7, RBM17, RBM20, RBM24, RBM25, RBM3, RBM5, RBMS2, RBP1, RBP7, RDX, RENBP, RGMA, RGMB, RGS4, RHEB, RHOA, RHOD, RHOG, RNASE1, RND3, RNF13, RNF130, RNF14, RNF141, RNF144A, RNH1, RO60, ROR2, RPL10A, RPL12, RPL13, RPL13A, RPL14, RPL15, RPL18A, RPL21, RPL23, RPL23A, RPL26, RPL26L1, RPL27, RPL27A, RPL28, RPL29, RPL3, RPL30, RPL31, RPL32, RPL35, RPL36, RPL36AL, RPL37, RPL37A, RPL38, RPL39, RPL4, RPL41, RPL5, RPL7, RPL7A, RPL9, RPLP0, RPLP1, RPLP2, RPS11, RPS12, RPS15A, RPS17, RPS18, RPS2, RPS20, RPS21, RPS23, RPS24, RPS25, RPS27, RPS27A, RPS29, RPS3A, RPS4X, RPS5, RPS6, RPS6KA5, RPS7, RPSA, RRAGA, RRAGD, RSU1, RTF2, RTN1, RTN3, RTN4, RUNX3, RYBP, S100A1, S100A3, S100A4, S100B, SACS, SAP30, SARAF, SASH1, SBF1, SC5D, SCARA3, SCARB2, SCARF2, SCCPDH, SCD, SCG2, SCG3, SCHIP1, SCN9A, SCRG1, SCRN1, SEC14L1, SEC61A2, SELENOK, SELENOP, SELENOW, SEMA3B, SEMA4D, SEMA6A, SERF2, SERINC1, SERPINE2, SERPINH1, SERTAD2, SERTAD4, SESTD1, SET, SF3B2, SFT2D1, SGCB, SGK1, SH3BGRL3, SH3BP5, SH3GL2, SH3GL3, SHANK3, SHC4, SHTN1, SIPA1L2, SIRT2, SIX1, SIX2, SIX4, SKP1, SLC11A2, SLC16A3, SLC17A7, SLC1A3, SLC1A5, SLC22A17, SLC22A23, SLC25A18, SLC25A23, SLC25A4, SLC25A5, SLC27A1, SLC2A12, SLC31A2, SLC35A5, SLC35B1, SLC35G1, SLC39A14, SLC44A1, SLC4A7, SLC5A11, SLC6A1, SLC6A8, SLC7A1, SLC7A14, SLC9A1, SLFN5, SMAP1, SMOX, SMTN, SNAI2, SNAP25, SNAP91, SNCA, SNRPB2, SNRPD2, SNTB1, SNU13, SNW1, SNX1, SNX10, SNX22, SNX27, SOD1, SORBS1, SORL1, SORT1, SOX10, SOX2, SOX8, SPARC, SPARCL1, SPCS1, SPOCK1, SPP1, SPRED1, SPRY2, SPRY4, SPSB1, SRI, SRP14, SRPK2, SRPX2, SRSF2, SRSF5, SSNA1, ST13, ST18, ST3GAL5, ST6GALNAC1, STAMBPL1, STARD8, STAT6, STC1, STC2, STIL, STK17B, STK39, STMN4, STOX2, STX11, SUMO2, SUN2, SUN3, SV2A, SYAP1, SYDE1, SYNE3, SYNJ2, SYNJ2BP, SYT11, TACC3, TAGLN, TAGLN3, TALDO1, TARDBP, TBCA, TBX2, TCEAL2, TCEAL3, TCEAL6, TCEAL9, TCF12, TCF4, TCFL5, TCTA, TDRD1, TEAD2, TERF2IP, TEX2, TF, TFAP2A, TFAP2C, TFPI, TFPI2, TFPT, TFRC, TGFA, TGFB2, TGFBI, TGM2, THBS1, THBS4, THRA, TIMM8B, TIMP1, TINAGL1, TIPARP, TJP1, TJP2, TK1, TLE4, TM2D1, TM2D2, TM4SF1, TM7SF3, TMBIM4, TMCC2, TMED10, TMEFF2, TMEM14B, TMEM208, TMEM230, TMEM258, TMEM59, TMEM59L, TMEM63A, TMEM71, TMEM94, TMEM98, TMSB10, TMSB4X, TMTC4, TNFAIP8, TNFRSF10D, TNFRSF11B, TNFRSF1A, TNFRSF21, TNFSF18, TNIK, TNK2, TNNT2, TOMM7, TOP2A, TP53BP2, TP53I11, TP63, TPGS2, TPI1, TPM1, TPM2, TPP1, TPPP, TPRN, TPST2, TPT1, TPX2, TRAM2, TRIM2, TRIM22, TRIM25, TRIM5, TRIM8, TRIM9, TRPC6, TSC22D4, TSPAN15, TSPAN3, TSPAN4, TSPAN5, TSPAN7, TSPAN9, TTC9B, TTK, TTLL7, TTYH1, TTYH2, TUBB2A, TUBB2B, TUBG2, TULP4, TWIST1, TXN, TXNIP, TXNL4A, TYRO3, U2AF1, UBA52, UBASH3B, UBB, UBC, UBE2C, UBE2D2, UBL3, UBL5, UCHL1, UGDH, UGT8, ULK2, UNC13A, UNC45A, UPF3A, UPK1B, UQCR10, UQCRQ, USP11, VAMP2, VAPA, VASH1, VCL, VDAC1, VGF, VGLL3, VKORC1, VLDLR, VSNL1, VTI1B, VWA1, VXN, WAC, WBP1, WBP2, WBP4, WDR45B, WDR6, WEE1, WNT5A, WNT5B, WSB1, XRCC5, XRCC6, YAP1, YBX3, YES1, YPEL2, YPEL3, YTHDF2, YWHAB, YWHAG, YWHAH, YWHAQ, YWHAZ, ZBP1, ZBTB20, ZDHHC11, ZDHHC14, ZDHHC17, ZFP36, ZFYVE21, ZIC4, ZNF146, ZNF281, ZNF423, ZNF462, ZNF532, ZNF536, ZNF618, ZNF706, ZNF91, ZP3
Column: cddis2017368x4.xls-1440_most_variable_DEGS-SYMBOL; cddis2017368x4.xls-1440_most_variable_DEGS-Info0
Caption: Click here for additional data file

Genes (58): FAU, RPL10A, RPL12, RPL13, RPL13A, RPL14, RPL15, RPL18A, RPL21, RPL23, RPL23A, RPL26, RPL26L1, RPL27, RPL27A, RPL28, RPL29, RPL3, RPL30, RPL31, RPL32, RPL35, RPL36, RPL36AL, RPL37, RPL37A, RPL38, RPL39, RPL4, RPL41, RPL5, RPL7, RPL7A, RPL9, RPLP0, RPLP1, RPLP2, RPS11, RPS12, RPS15A, RPS17, RPS18, RPS2, RPS20, RPS21, RPS23, RPS24, RPS25, RPS27, RPS27A, RPS29, RPS3A, RPS4X, RPS5, RPS6, RPS7, RPSA, UBA52
Column: cddis2017368x4.xls-ribosomes-58_record_s
Caption: Click here for additional data file

Genes (24): CD47, COL1A1, COL1A2, COL3A1, COL4A1, COL4A2, COL5A1, COL5A2, COL6A1, COL6A2, COL6A3, FN1, HMMR, ITGA11, ITGA6, ITGA8, LAMA5, LAMB1, LAMB3, LAMC1, SPP1, SV2A, THBS1, THBS4
Column: cddis2017368x4.xls-Ecm-OFFICIAL_GENE_SYMBOL
Caption: Click here for additional data file

Genes (21): ABLIM3, CFL1, CFL2, DPYSL2, EFNA1, EPHB4, FYN, GNAI1, GNAI2, LRRC4C, NRP1, NTN4, PLXNB1, PLXNB3, PTK2, RAC1, RHOA, RHOD, SEMA3B, SEMA4D, SEMA6A
Column: cddis2017368x4.xls-Axon_guidance-OFFICIAL_GENE_SYMBOL
Caption: Click here for additional data file

Genes (8): ARHGAP5, FYN, GSN, MAP2K1, MYLK, PFN1, PTK2, RHOA
Column: cddis2017368x4.xls-Erk-8_record_s
Caption: Click here for additional data file

Genes (42): ANXA1, ANXA5, BCL2L2, BIRC5, BNIP3, CEBPB, CFDP1, CFL1, CITED2, CLU, CRYAB, DAD1, DDAH2, EEF1A2, F3, FAIM2, FOXC1, FOXC2, GSTP1, HMGB1, HSPA1A, HSPB1, MAPK8IP1, MYC, NFKBIA, PEA15, PRKCZ, PRNP, RPS27A, SEMA4D, SNCA, SOD1, TGM2, THBS1, TNFAIP8, TNFRSF10D, TNFSF18, TPT1, UBA52, UBB, UBC, YWHAZ
Column: cddis2017368x4.xls-anti-apoptosis-42_record_s
Caption: Click here for additional data file

Genes (218): ABI3BP, ACTA2, ACTG2, ADAP1, ADORA3, AIF1L, ALDOC, ALPK2, ANPEP, APOD, ARNT2, ATP1B2, B2M, BAALC, BCAS1, BEX2, BGN, CA12, CA2, CCDC3, CCN1, CCN2, CD248, CD63, CD74, CEP19, CITED2, CKB, CLDND1, CLU, CNDP1, CNP, CNTN2, COBL, COL12A1, COL13A1, COL18A1, COL1A1, COL1A2, COL3A1, COL4A1, COL4A2, COL5A1, COL5A2, COL6A1, COL6A2, COL6A3, COL7A1, CPZ, CRYAB, CSAG1, CST1, CTNND2, CYP2J2, DAB2, DDIT4L, DNER, EDNRA, EEF1A2, EFHD1, ENPP2, FABP7, FAIM2, FBXL16, FHL2, FOS, FSTL1, FTH1, FXYD6, FZD2, GATM, GFAP, GLIPR1, GNAO1, GNG7, GPM6B, GPR37, GPR37L1, GRM3, HLA-DRA, ID2, IFITM1, IGFBP1, IGFBP2, IGFBP4, IGFBP6, ISLR, ITGA11, ITM2A, KCNMB1, KCNMB4, KDELR3, KIF1A, KIF5C, KLK6, LAMB1, LAMC1, LHPP, LHX2, LOX, LOXL4, LUM, MAG, MAL, MAMDC2, MAP6D1, MAP7, MARCKSL1, MBP, MFAP4, MLPH, MOBP, MOG, MRGPRF, MT1G, MT3, MUSK, MXRA5, MYL9, MYOF, NDRG2, NID2, NINJ2, NKX6-2, NOTCH3, NRCAM, OLFML1, OLFML2A, OLIG1, OLIG2, OMG, OSR1, OXTR, PAPPA, PAQR8, PCDH17, PCLAF, PCOLCE, PCSK1N, PDLIM1, PGF, PHLDA1, PHLDA2, PLAU, PLEKHB1, PLEKHH1, PLLP, PLP1, PMP2, PPP1R16B, PRSS23, PRUNE2, PTGDS, PTGS1, PTN, PTPRD, PTPRZ1, PXDN, QDPR, RASSF2, RGS4, RNASE1, RND3, RPL7A, RPLP1, S100A3, S100A4, SCG2, SCRG1, SELENOP, SEMA4D, SEMA6A, SERPINH1, SH3GL3, SHTN1, SLC16A3, SLC1A3, SLC25A18, SNAP91, SNCA, SOX10, SOX8, SPARCL1, SPOCK1, SPP1, STC1, STC2, STMN4, STOX2, TAGLN, TAGLN3, TBX2, TCEAL2, TF, TFAP2C, TFPI, TFPI2, TGFBI, TGM2, THBS1, TIMP1, TK1, TM4SF1, TMEFF2, TNFRSF11B, TOP2A, TPM1, TPM2, TRAM2, TSPAN7, TTYH1, TUBB2B, UBASH3B, UBE2C, VCL, VGF, WNT5B, WSB1
Column: cddis2017368x4.xls-224_most_variab_DEGs-stringent-SYMBOL; cddis2017368x4.xls-224_most_variab_DEGs-stringent-Info0
Caption: Click here for additional data file

Genes (105): ABI3BP, ACTA2, ACTG2, ALPK2, ANPEP, B2M, BGN, CA12, CCDC3, CCN1, CCN2, CD248, CD63, CITED2, COL12A1, COL13A1, COL18A1, COL1A1, COL1A2, COL3A1, COL4A1, COL4A2, COL5A1, COL5A2, COL6A1, COL6A2, COL6A3, COL7A1, CPZ, CSAG1, CST1, DAB2, DDIT4L, EDNRA, FHL2, FSTL1, FZD2, GLIPR1, IFITM1, IGFBP1, IGFBP2, IGFBP4, IGFBP6, ISLR, ITGA11, KCNMB1, KDELR3, LAMB1, LAMC1, LOX, LOXL4, LUM, MAMDC2, MFAP4, MLPH, MRGPRF, MUSK, MXRA5, MYL9, MYOF, NID2, NOTCH3, OLFML1, OLFML2A, OSR1, OXTR, PAPPA, PCLAF, PCOLCE, PDLIM1, PGF, PHLDA1, PHLDA2, PLAU, PRSS23, PTGS1, PXDN, RGS4, RND3, RPLP1, S100A3, S100A4, SERPINH1, SLC16A3, STC1, STC2, TAGLN, TBX2, TFAP2C, TFPI, TFPI2, TGFBI, THBS1, TIMP1, TK1, TM4SF1, TNFRSF11B, TOP2A, TPM1, TPM2, TRAM2, UBASH3B, UBE2C, VCL, WNT5B
Column: cddis2017368x4.xls-107_up_in_ADH-SYMBOL; cddis2017368x4.xls-107_up_in_ADH-Info0
Caption: Click here for additional data file

Genes (113): ADAP1, ADORA3, AIF1L, ALDOC, APOD, ARNT2, ATP1B2, BAALC, BCAS1, BEX2, CA2, CD74, CEP19, CKB, CLDND1, CLU, CNDP1, CNP, CNTN2, COBL, CRYAB, CTNND2, CYP2J2, DNER, EEF1A2, EFHD1, ENPP2, FABP7, FAIM2, FBXL16, FOS, FTH1, FXYD6, GATM, GFAP, GNAO1, GNG7, GPM6B, GPR37, GPR37L1, GRM3, HLA-DRA, ID2, ITM2A, KCNMB4, KIF1A, KIF5C, KLK6, LHPP, LHX2, MAG, MAL, MAP6D1, MAP7, MARCKSL1, MBP, MOBP, MOG, MT1G, MT3, NDRG2, NINJ2, NKX6-2, NRCAM, OLIG1, OLIG2, OMG, PAQR8, PCDH17, PCSK1N, PLEKHB1, PLEKHH1, PLLP, PLP1, PMP2, PPP1R16B, PRUNE2, PTGDS, PTN, PTPRD, PTPRZ1, QDPR, RASSF2, RNASE1, RPL7A, SCG2, SCRG1, SELENOP, SEMA4D, SEMA6A, SH3GL3, SHTN1, SLC1A3, SLC25A18, SNAP91, SNCA, SOX10, SOX8, SPARCL1, SPOCK1, SPP1, STMN4, STOX2, TAGLN3, TCEAL2, TF, TGM2, TMEFF2, TSPAN7, TTYH1, TUBB2B, VGF, WSB1
Column: cddis2017368x4.xls-117_down_in_ADH-SYMBOL; cddis2017368x4.xls-117_down_in_ADH-Info0
Caption: Click here for additional data file

Genes (10): CACYBP, CAMK2D, FOSL1, FZD2, FZD6, LRP5, RAC2, RAC3, WNT5A, WNT5B
Column: cddis2017368x4.xls-Wnt-OFFICIAL_GENE_SYMBOL
Caption: Click here for additional data file

Paper: PMC5596556 (part 2 of 2)
